Source: Rummagene, which extracts columns of genes from supplementary tables. Genes are given as human symbols even where the study used another organism, and not in the table's order.

Genes (55): TENT4B DUSP22 C5orf15 RFTN1 CKAP5 PADI1 PBX2 DERA LAP3 SSC4D KLF10 SCML1 HMGA1 PSMC6 MRPL22 SLC12A5 ATP6V1H MAT2A ETV1 SETD4 RBM39 CTSD LSM5 PRKG2 TOB1 BAG1 FBN1 CAP2 YTHDC1 USP44 GAS7 CD93 CFD TNFRSF18 RNH1 PFKL SCLY GTF3C1 IFNA4 FAM3C HDAC1 CELSR3 NDFIP1 PIGR CXXC1 SDF2L1 HPGD MTFR2 JAML SART3 PSMB10 RPA1 ITPRID2 ZFYVE21 TPI1
Column: 1476-4598-5-37.nxml--start_gene
Caption: samples. The detailed analysis of expression along the chromosome in windows of sizes 5, **1**  Individual chromosomal islands of up- or down-regulationARHGEF16DKFZP434L0117PSMB2DKFZp547M236VSNL1MGC11332NAB1AAMPFARP2CAPN7THRBCLASP2NPR2LALCAMITGB5Hs.118993CXCL6LIMHs.130535Hs.97104Hs.443121FLJ10290FBXW1BNEDD9SLC17A4RAB2LRNF8Hs.12565ICA1OSBPL3NPC1L1CAS1MGC5242ANKTM1SLASMU-1OPRS1Hs.522256GPR107Hs.57079.0MOBMUC5ACSSA1TRAF6CTNND1SKD3MTMR2HYOU1CLEC1MADP-1Hs.403150KIAA1033Hs.18370.0PIBF1AND-1Hs.169812Hs.248015.0CLPXFLJ25222PRSS8FLJ13154KIAA0931DHX33COPS3PPM1DDSC3MBPAPCLNOTCH3TYROBPTOMM40BCL2L1C20orf102ARFRP1TMPRSS2COL6A1TPST2RABL2BARXHs.224455CXX1

Genes (61): MBP NOTCH3 ALCAM FBXW11 PDLIM5 RABL2B ARX NPRL2 HYOU1 NAB1 PPM1D FARP2 SLC17A4 TYROBP RGL2 MTMR2 THRB DHX33 TOMM40 SLA SIGMAR1 AAMP NPC1L1 TMPRSS2 ZCRB1 SMU1 PIBF1 WASHC4 ICA1 DSC3 BCAR1 TRPA1 GPR107 NEDD9 CLEC1A CLASP2 VSTM2L APC2 ARHGEF16 ARFRP1 CLPB TRIM21 PRSS8 VSNL1 RTL8C OSBPL3 CAPN7 PSMB2 BCL2L1 ITGB5 SGMS1 COL6A1 TRAF6 CLPX TPST2 CTNND1 CXCL6 COPS3 RNF8 MUC5AC WDHD1
Column: 1476-4598-5-37.nxml--end_gene

Paper: PMC1601966
